Paper: PMC8213845
Source: Rummagene, which extracts columns of genes from supplementary tables. Genes are given as human symbols even where the study used another organism, and not in the table's order.

Column: 41467_2021_23453_MOESM6_ESM.xlsx-Supplementary_Data_3-Supplementary_Data_3_Genes_upregulated_in_the_cluster_8_cells_c8_sigunature_genes
Caption: Supplementary Data 3
Genes (131): ROCK2, MACF1, SRRT, CEP126, ANK3, STX1A, LAMB1, NPM2, HIVEP3, CABP1, STXBP5L, AFF3, KCNN3, TSPAN17, DPP7, ZMAT1, SON, AKAP13, CALD1, CCAR1, MYL5, RUNDC3A, NPIPA1, SAFB2, BOP1, ERCC6L2, CPLANE1, MNAT1, CEP350, GNL3L, AHI1, RAP1GAP, RALGDS, UBR4, C4orf50, MYT1L, CACNA1I, SLC17A7, ARPP21, KSR2, PEAK1, MDN1, PRP4K, CTBP2, PUM3, PLXNA1, PNISR, PRRC2C, POLR3G, BIN1, TTC3, CFAP251, MLXIP, GOLGB1, KCNT1, ANKRD18B, CELF1, PTDSS2, DNM1, LMO4, PITPNM2, USP42, MYO9B, FMN1, GRIA2, NR2F1, NKTR, MAST1, ANKRD20A1, ZNF292, MPHOSPH8, FAAP100, CIAO1, RANGAP1, ZNF527, REEP2, MROH1, NOS1AP, TRIM9, NRGN, P2RX7, KCNMA1, RSF1, PLXND1, FLACC1, TNFRSF25, CACNA1C, KIAA0930, MGAT5B, FAM193B, KMT2C, EPHB6, SHC2, PPFIA2, NBEA, CDC42BPA, ZNF316, MIB2, VWA3A, MICAL3, SETD2, WIPF2, ZDHHC11B, DDX10, DGKZ, N4BP2L2, MAVS, ICE1, MVD, PLCH2, BTNL9, STYXL1, EEF1D, ELAVL3, PCM1, KIF1A, BRSK2, SCNN1D, LRRIQ1, CHD5, RRP7A, DNMT3A, HAUS7, RBM14, REV3L, COL11A2, ZGLP1, NPTX1, RTF1, GOLGA4, SPDYE3

Column: 41467_2021_Article_23453.nxml--Gene
Caption: discovered a number of robust disease-associated genes by identifying those recurrently hit by deleterious gDNMs**1**  Genes with recurrent deleterious gDNMs in BD and other neuropsychiatric/developmental disordersGenes with multiple deleterious gDNMs in BDXKR6MRC2Constrained genes with LoF gDNMs in BD and other disordersKMT2CSMARCC2XPO4TNRC18KLF4ATP2B2CCAR1RAPGEF2
Genes (10): RAPGEF2, ATP2B2, SMARCC2, TNRC18, KMT2C, MRC2, XPO4, XKR6, KLF4, CCAR1

Column: 41467_2021_23453_MOESM4_ESM.xlsx-Supplementary_Data_1-Unnamed_9
Caption: Supplementary Data 1
Genes (380): TRIM33, NUDT19, RLIM, PRDM1, ZNF843, PLCG1, RPL28, BACH1, LURAP1L, ZDHHC5, ABCG2, NKPD1, TBX3, NUMB, TBX21, USP42, GPR155, ZBTB6, OR1S2, ASH1L, NRXN2, EIF5B, SPMIP7, CCDC158, MAP4K3, CDK12, HEPACAM, LAMB3, LAMB1, XKR9, ATP5MF-PTCD1, ZNF710, CNNM3, ADCYAP1R1, CAPN15, TEP1, CACNA1S, MDN1, UNC13B, NID1, LCT, USF2, PARM1, ARID1B, TMPRSS11D, FHIP2A, DGKI, FAU, NRXN3, IL10RA, TMEM184C, TRAPPC14, IPO4, MYO1F, XRN2, MICAL2, PNPLA7, QRFPR, MYH7B, SH3PXD2B, FAM149B1, ELF1, PARVA, EML1, PTK7, KCNC4, TNRC18, EXOC1, STK10, PSMB11, NAGPA, IL21R, MYO10, SIPA1, ZC3H10, LAMC1, EPHB3, AHNAK, MTF2, LMX1A, AKAP12, GTF2F1, BLNK, PCDHB7, AP2A1, AHDC1, AHNAK2, CCKBR, SERF2, EPHA2, TG, PITRM1, CBX8, MON2, TMX3, PLXNA1, TAOK2, ENAH, COX4I1, LLGL2, MOGAT1, SMS, GIGYF1, DCHS1, ARSI, TAF9, NPTXR, IGFL1, XPO4, XKR6, HAUS8, CALD1, SRSF4, LMOD2, OTOGL, DCAF8L2, GDPD5, LGR5, DNAJC9, TAB2, KPNA5, KCNT2, ABCA7, RAMP2, BAIAP3, BTN3A3, IL16, SLC2A7, SLC9D1, RPL4, TPR, RREB1, CAMKK2, CCDC116, NOS3, VKORC1L1, DDX5, UNC13A, KIF13B, CDH2, CLCN6, SLC49A4, LINGO2, GON4L, ANKRD66, PFKP, PGAP1, ABTB2, GLS, MC4R, OIP5, MSANTD1, RSAD2, MRC2, NCBP2, RABEP1, PSMA4, CD163, ABCA10, ZXDA, MYO1C, GRIN3A, SYVN1, ANAPC5, NCKAP5, SUSD5, KLKB1, OR4K14, MASTL, KIAA0319L, TEDC1, KMT2C, MAGT1, TRPV5, MSH6, SLC22A25, RNF213, KMT2B, CPPED1, NIPBL, STAMBP, DTX3L, TTBK1, KIAA0586, UVRAG, TLR7, ASXL2, MYBPC3, EPPK1, AKTIP, TSC1, ZNF92, SMTNL1, WDR35, CACNA2D1, SYNPO, PTPRU, TACC2, FYTTD1, ZNF787, LIN52, RAPGEF5, MYH9, CBR4, INTS1, CLCN1, PHF3, GAREM1, RBM34, EMC7, ANKRD34C, SUN1, ZNF598, VAMP4, STUB1, ANKRD16, LPCAT1, PDGFB, USP53, DPYSL4, KLHDC1, SUGP2, ARHGAP4, B4GALT2, TMCO6, PLXNC1, KLF12, NCKIPSD, OR13D1, RP1L1, TYMP, MSANTD4, ARID1A, SLC16A7, TRMT1L, LENG8, SEL1L2, NELFCD, LZTR1, EVC2, AAGAB, LAMA2, GLI3, LAMA5, PLEC, LSM3, DHX37, TLE3, CPZ, TRPC6, NCOR2, EXTL1, CACNA1H, SMARCC2, SQLE, FAT2, LTK, OSBPL10, DOCK10, CANX, TBC1D21, VWA8, PFKL, FSD1L, GPR35, CARD9, BEAN1, USH2A, ZNF366, PGAP3, PDCD1, ZC3H4, NAV2, STEAP3, TBXA2R, DDHD1, RAPGEF2, DOCK4, PLXNA2, EIF2AK4, CCDC88A, SEC61A1, VPS13C, TMEM145, CYP4F11, MED17, TIPE3, ATG4C, TNFRSF8, FAM135B, PLEKHH1, ABL1, TNRC6C, SOX12, GTF3C4, CNTNAP1, ZNF536, RIF1, CCAR1, OBSL1, TRAF7, FAT4, OXTR, TSPEAR, GSTM3, DDAH2, CSAD, HSP90AA1, HEATR5B, CLMB, TNRC6B, BRCA2, DPM1, DICER1, MMP15, PRR35, ERICH1, PRDM10, MGST3, CHTF18, CHPF2, SMG1, PKHD1, CSNK1G2, KLF4, BLK, CDH23, SPTBN1, PEX16, REG3G, ATP2B2, DDX42, RPS6KB1, ESF1, PSPC1, CADPS, CLK3, MDM4, TSPOAP1, DMXL2, DACT1, PKDCC, DAPK1, RPUSD3, PKP3, BDH1, DSEL, C19orf44, MYH6, COG5, USP36, SI, NLRP6, TNPO3, C1QTNF8, CLSTN2, ARHGAP23, GALT, BICC1, TLR3, ACKR2, EHD1, ECPAS, AMZ1, DNAH9, ID4, TRPM1, PIP4K2C, TBC1D4, SSB, ARHGEF33, EIF4ENIF1, POM121L2, EME1, HSPA8, CFAP299, ADAMTS10, GAP43, PIK3R5, WDR81

Column: 41467_2021_23453_MOESM4_ESM.xlsx-Supplementary_Data_1-Unnamed_10
Caption: Supplementary Data 1
Genes (379): PRDM1, ABCG2, TLR7, KIAA0319L, KMT2C, ANKRD16, NCKIPSD, DCAF8L2, CANX, GTF2F1, DOCK4, AP2A1, CCDC158, CAPN15, TNPO3, TMPRSS11D, PARVA, DMXL2, SPMIP7, IGFL1, TACC2, IL21R, POM121L2, EPHA2, ADAMTS10, EVC2, CARD9, SLC16A7, CFAP299, BLNK, KMT2B, XKR6, SI, EHD1, SMS, IPO4, KLHDC1, BEAN1, SYNPO, SYVN1, TSPOAP1, NPTXR, PFKP, TNRC18, SUGP2, ZNF843, GSTM3, PGAP1, MGST3, ERICH1, MYO1F, PSPC1, TEDC1, TMEM184C, DOCK10, DSEL, GPR155, COG5, BLK, BTN3A3, SIPA1, CACNA1H, UNC13B, UNC13A, CAMKK2, GON4L, USP36, CHTF18, SH3PXD2B, DACT1, MDM4, MYO1C, RIF1, EXTL1, CBR4, NLRP6, VPS13C, PSMB11, TTBK1, USP42, INTS1, TMX3, KIAA0586, FAT4, NELFCD, MAP4K3, NUMB, B4GALT2, PEX16, BRCA2, ANKRD34C, CHPF2, PKHD1, ZNF92, AKAP12, DDHD1, SOX12, PTK7, FHIP2A, TMCO6, TPR, SQLE, PARM1, GAREM1, RAPGEF5, LAMA2, LINGO2, ABCA10, PSMA4, PRR35, MRC2, WDR81, KLKB1, EME1, ZDHHC5, BICC1, TBX3, LIN52, ANAPC5, LTK, GLS, MYH7B, TBC1D4, MON2, TBXA2R, MSH6, GAP43, PITRM1, LZTR1, DGKI, BDH1, MED17, CPZ, SLC22A25, TRPM1, OSBPL10, TIPE3, TAB2, LGR5, ANKRD66, GTF3C4, SSB, CNNM3, NUDT19, MAGT1, VWA8, PFKL, MASTL, MSANTD1, TSPEAR, SLC9D1, BACH1, XPO4, FAT2, OTOGL, EIF2AK4, ABL1, LENG8, CDK12, NCBP2, TRAPPC14, LURAP1L, ATG4C, AZIN2, TNRC6B, PDCD1, ARHGAP4, TG, LAMB3, DNAH9, EXOC1, SMARCC2, AHDC1, DPYSL4, ZC3H10, MC4R, KIF13B, PDGFB, LLGL2, ACKR2, IL10RA, LAMA5, QRFPR, STEAP3, PCDHB7, FAM135B, PKDCC, PIP4K2C, KCNT2, XRN2, CDH23, SEC61A1, PRDM10, NKPD1, AHNAK2, RPS6KB1, ASH1L, RNF213, DDAH2, CACNA2D1, AMZ1, PHF3, TRMT1L, NOS3, C1QTNF8, CACNA1S, NID1, SMG1, FAM149B1, CLMB, CSAD, KLF4, ZNF787, GRIN3A, RABEP1, PIK3R5, HSP90AA1, PLEKHH1, LAMB1, ZBTB6, NAGPA, AHNAK, MICAL2, CLCN1, TSC1, CCDC88A, ZXDA, CCAR1, ABTB2, TRPV5, FSD1L, OIP5, AKTIP, AAGAB, MYH9, ENAH, USH2A, ARID1B, ABCA7, C19orf44, SPTBN1, PGAP3, WDR35, OR1S2, CALD1, EPHB3, NAV2, MYO10, ZNF710, KPNA5, STUB1, LMOD2, TBC1D21, TNFRSF8, HAUS8, PLXNA2, PLXNA1, DDX5, IL16, GIGYF1, ZC3H4, PLCG1, TRAF7, SEL1L2, TRPC6, LPCAT1, SERF2, MOGAT1, ZNF366, PTPRU, TLE3, FYTTD1, ARID1A, TEP1, DDX42, HEATR5B, ADCYAP1R1, NRXN3, CD163, KLF12, GALT, RAMP2, CBX8, TBX21, FAU, MMP15, LSM3, SUSD5, UVRAG, ARHGEF33, LAMC1, DTX3L, ATP5MF-PTCD1, TRIM33, DAPK1, CCKBR, SLC49A4, SRSF4, MYBPC3, DCHS1, PNPLA7, OR4K14, RAPGEF2, STAMBP, AK6, PLEC, KCNC4, NRXN2, GDPD5, ELF1, MYH6, TNRC6C, ESF1, CLK3, VAMP4, MDN1, PLXNC1, RREB1, RLIM, USP53, ZNF536, XKR9, CSNK1G2, REG3G, MSANTD4, MTF2, ZNF598, LMX1A, DICER1, CCDC116, OBSL1, LCT, BAIAP3, GLI3, EML1, TAOK2, DHX37, VKORC1L1, SLC2A7, RPL4, EIF4ENIF1, PKP3, GPR35, STK10, EMC7, NCKAP5, EIF5B, CYP4F11, RSAD2, DNAJC9, CPPED1, TYMP, HEPACAM, SUN1, TMEM145, CDH2, ECPAS, OR13D1, OXTR, SMTNL1, RP1L1, USF2, RPUSD3, TLR3, ASXL2, ID4, RBM34, NIPBL, ARSI, DPM1, CNTNAP1, CLCN6, RPL28, HSPA8, CADPS, CLSTN2, COX4I1, ATP2B2, NCOR2

Column: 41467_2021_23453_MOESM9_ESM.xlsx-Supplementary_Data_6-Unnamed_13; 41467_2021_23453_MOESM9_ESM.xlsx-Supplementary_Data_6-Unnamed_14; 41467_2021_23453_MOESM13_ESM.xlsx-FigS4a-GENE; 41467_2021_23453_MOESM11_ESM.xlsx-Supplementary_Data_8-Unnamed_5
Caption: Supplementary Data 6
Genes (45): NELFCD, MDM4, RNF214, CYP2W1, NXPH4, RTL9, CLASP1, MKNK2, FAM13C, PRMT7, PLTP, RNF135, DAPK1, KMT2C, NCOR2, NAA25, SLFN13, RTF1, MAGED1, ZCRB1, ADGRG4, HERC1, NME9, SPMIP2, NOD2, GOLGA4, ARHGAP35, ATP4A, TOR4A, SLC52A1, SRCAP, KIF2A, CANX, STAB1, H2AC21, ZNF175, UVRAG, MYBPC3, ARHGEF7, LRRC41, NUP160, KLHL2, HIVEP2, AHNAK2, PLXNB1

Column: 41467_2021_23453_MOESM13_ESM.xlsx-FigS4b-Gene
Genes (167): VAMP4, RREB1, MOGAT1, TSPOAP1, MAP4K3, NIPBL, PKP3, DDX5, PSMA4, CDK12, ZNF710, DACT1, XPO4, TEP1, BLNK, MDN1, KLF4, LTK, LAMA2, FAM149B1, SI, BLK, NCBP2, EHD1, LCT, HEPACAM, TRAF7, DCHS1, MASTL, RPL28, CHPF2, SOX12, GAREM1, PDGFB, KMT2C, GPR155, UNC13B, SEL1L2, MYO10, TBXA2R, DDX42, SUSD5, LAMA5, SSB, NCKAP5, ID4, MGST3, ZC3H4, PGAP1, ZBTB6, MDM4, TMPRSS11D, B4GALT2, CCKBR, USP36, EME1, ATG4C, CLCN6, LAMC1, PTPRU, PLCG1, MON2, MSH6, ZNF787, NLRP6, LAMB3, MED17, SLC16A7, ELF1, MSANTD1, PHF3, PCDHB7, TBC1D4, CLK3, BAIAP3, NUDT19, NCOR2, MYH6, RAPGEF5, PLEC, EXOC1, LLGL2, ABCA7, CHTF18, EIF5B, BICC1, QRFPR, FYTTD1, TMCO6, UVRAG, VWA8, DPYSL4, EIF2AK4, PRDM1, KIAA0586, LZTR1, DMXL2, CCDC158, WDR35, AHNAK2, DTX3L, MYBPC3, GSTM3, CAMKK2, CNTNAP1, KCNT2, CYP4F11, NRXN3, SMG1, LMX1A, VPS13C, C19orf44, CDH2, DDHD1, ZNF92, AKAP12, BRCA2, TBC1D21, MC4R, TRAPPC14, RP1L1, MMP15, ABCA10, ANKRD16, CSAD, CANX, NELFCD, ENAH, RSAD2, LGR5, GALT, FAM135B, ASXL2, PLEKHH1, DOCK10, RNF213, DNAH9, CCDC116, CDH23, ZNF366, AAGAB, KLF12, DAPK1, GLI3, CCDC88A, STEAP3, PLXNC1, TEDC1, ABTB2, NPTXR, KMT2B, PNPLA7, FAU, KLKB1, SUN1, PSMB11, NUMB, ARID1B, SERF2, PARM1, ARHGEF33, STAMBP, GRIN3A, CARD9, NAV2, BEAN1, LIN52

Column: 41467_2021_23453_MOESM8_ESM.xlsx-Supplementary_Data_5-Supplementary_Data_5_Genesets_used_in_the_characterization_of_c8_signature_genes
Caption: Supplementary Data 5
Genes (166): PARM1, UNC13A, CNTNAP1, PKP3, ECPAS, RAPGEF2, DDAH2, MOGAT1, MYH7B, ENAH, COX4I1, SPMIP7, ANKRD34C, PFKP, EXOC1, LURAP1L, ADAMTS10, LAMB3, PGAP3, GAP43, LZTR1, SSB, GALT, MYH6, USP42, TACC2, PDGFB, TG, USP53, DSEL, PLXNA1, AHNAK2, ZXDA, ZNF787, CACNA1H, GAREM1, GTF3C4, CCAR1, CACNA1S, TMX3, EPHA2, PLCG1, XPO4, SOX12, TSPOAP1, STK10, XKR9, AKTIP, PHF3, PARVA, ZDHHC5, RP1L1, DCHS1, TNPO3, CCKBR, ANAPC5, PRDM1, SMS, HSPA8, CPZ, SUGP2, GLI3, TTBK1, CADPS, EIF5B, EIF4ENIF1, EXTL1, TEP1, PRR35, CNNM3, PITRM1, DOCK10, ZBTB6, MRC2, PFKL, TRPV5, TRPM1, GIGYF1, OSBPL10, SMARCC2, CDK12, AMZ1, TRMT1L, KMT2C, KIF13B, DOCK4, NAV2, SIPA1, CCDC158, DGKI, RAPGEF5, DDX42, CACNA2D1, MASTL, UVRAG, MTF2, SQLE, CCDC88A, ATP2B2, C19orf44, EHD1, FYTTD1, HEPACAM, RABEP1, SI, CFAP299, KLF4, ABL1, DDHD1, NCOR2, BEAN1, FAT4, EMC7, PSMA4, SEC61A1, OR1S2, CAPN15, TBX21, ASXL2, PTPRU, NPTXR, BTN3A3, VWA8, SLC22A25, OR13D1, BDH1, BLNK, UNC13B, CSAD, ARHGEF33, NOS3, LTK, MC4R, CLCN1, KIAA0586, KCNC4, CLSTN2, TNRC6C, NLRP6, HSP90AA1, XKR6, CDH23, GPR155, FSD1L, PKDCC, SLC49A4, NUMB, RSAD2, TNRC18, CD163, C1QTNF8, RPS6KB1, LIN52, KLHDC1, TEDC1, AP2A1, NRXN3, DICER1, MAGT1, PIK3R5, CBR4, RPL4, TPR, EVC2, EPPK1, KLF12

Column: 41467_2021_23453_MOESM8_ESM.xlsx-Supplementary_Data_5-Unnamed_1
Caption: Supplementary Data 5
Genes (126): ANK3, PRP4K, ICE1, PPFIA2, PCM1, TSPAN17, SRRT, TTC3, GRIA2, NPIPA1, COL11A2, FMN1, CCAR1, STYXL1, ZNF292, ANKRD20A1, ARPP21, RANGAP1, NPM2, ZDHHC11B, CEP350, TRIM9, CACNA1I, KIF1A, PITPNM2, CIAO1, NKTR, SAFB2, AFF3, BRSK2, USP42, HIVEP3, RRP7A, MAVS, PLXND1, PNISR, P2RX7, MROH1, HAUS7, GNL3L, REV3L, FAM193B, STXBP5L, LRRIQ1, KCNMA1, SETD2, MYT1L, MYO9B, EPHB6, CFAP251, BTNL9, ZNF527, RAP1GAP, CABP1, CELF1, KSR2, KMT2C, BIN1, MICAL3, MYL5, PTDSS2, ZNF316, EEF1D, DNMT3A, RALGDS, KCNN3, ELAVL3, SCNN1D, BOP1, VWA3A, KCNT1, UBR4, RTF1, DGKZ, PLCH2, NR2F1, SHC2, RSF1, TNFRSF25, ZMAT1, RBM14, CACNA1C, GOLGB1, LMO4, MGAT5B, N4BP2L2, WIPF2, NOS1AP, MACF1, MVD, PRRC2C, ANKRD18B, NPTX1, MAST1, ERCC6L2, SON, MIB2, KIAA0930, ZGLP1, MDN1, POLR3G, CTBP2, CDC42BPA, NRGN, RUNDC3A, MNAT1, GOLGA4, SPDYE3, PEAK1, SLC17A7, PLXNA1, NBEA, FLACC1, REEP2, ROCK2, AHI1, DNM1, CHD5, MLXIP, CALD1, MPHOSPH8, DDX10, STX1A, AKAP13, LAMB1, DPP7

Column: 41467_2021_23453_MOESM8_ESM.xlsx-Supplementary_Data_5-Unnamed_2
Caption: Supplementary Data 5
Genes (295): CDK8, SPTAN1, AGO1, WAC, PHF12, NAA10, MAP3K7, CREBBP, KIF5C, MTOR, TRIO, OGT, CNOT3, PRR12, NF1, KMT2C, HK1, SETD2, EFTUD2, HDAC2, KMT2E, GABRB2, STXBP1, SHOC2, PACS1, SYNCRIP, MYT1L, FGFR3, CNKSR2, SPAST, KANSL1, RAI1, DEAF1, VCP, MEIS2, CLCN4, MAGEL2, ZC4H2, NACC1, ZEB2, KCNH1, ZFHX3, KAT6A, SPOP, AUTS2, SOX10, ZMYND11, CAMK2B, SRSF1, BRAF, CTCF, UBTF, KMT2B, GABRB3, CACNA1G, SRRM2, SOX5, ATP1A3, ASXL3, VAMP2, ANKRD11, SHANK3, FBXW7, KDM6B, PCGF2, UBE3A, CACNA1E, KMT2D, KCND3, KCNT1, HDAC4, SRCAP, RIT1, HIVEP2, GNAO1, H1-4, EP300, HNRNPU, ATP6V1A, HDAC8, GRIA2, ABL1, KCNQ3, BCL11A, GRIN2A, ASXL1, KCNB1, TAOK1, MECP2, U2AF2, MBD5, GRIN1, RHOBTB2, KDM5C, SMARCA2, EBF3, IQSEC2, SETD1A, SPEN, DDX3X, MED13L, ARID1B, SATB2, FOXP1, CHD7, ERF, KCNQ2, HNRNPD, KIDINS220, H2AC6, BMPR2, DNM1, PHIP, ATRX, HRAS, KMT2A, FBN1, CBL, PIK3R1, TCF4, KIF11, ARID1A, CLTC, PTPN11, YY1, DYRK1A, PTCH1, CHD3, ZBTB20, GNAI1, TRAF7, ZNF292, SCN8A, SLC6A1, CACNA1C, SMC3, CAMTA1, ITPR1, GATAD2B, CDKL5, NFIX, KDM5B, PDHA1, DLG4, TAB2, ARHGAP35, NONO, UPF1, WDR37, ADNP, SLC2A1, SYNGAP1, PHF6, PPM1D, WDR45, ODC1, TBL1XR1, RPS6KA3, H3-3A, PUF60, SLC35A2, SETD1B, USP9X, MAP2K1, STAG1, SIN3A, ALG13, BCOR, PSMC5, ZNF148, HECW2, COL2A1, MIB1, BRPF1, TRIP12, ZMYM2, MEF2C, DDX23, CHAMP1, KDM6A, EEF2, SOX11, SCN1A, KRAS, ZBTB18, GNB2, TFE3, ASH1L, PHF21A, IRF2BPL, MED12, PIK3CA, ASXL2, TCF7L2, SMARCB1, SON, SCN2A, COL4A1, EIF5A, PPP2R1A, AMER1, NOTCH1, AFF3, FGF12, NFIA, NR4A2, PRPF8, MYCN, FOXP2, BICD2, MSL3, GNAS, PACS2, DYNC1H1, DNMT3A, PTEN, DPYSL5, CSNK2A1, NAA15, GRIN2B, NSD1, ADCY5, CUL3, GIGYF1, AP2S1, FOXG1, CUL4B, ARF1, KCNA2, PPP1CB, MSL2, DHDDS, NR2F1, CSNK2B, FBXO11, WDR26, SETBP1, KAT6B, CASK, ARHGEF9, KCNK3, SMC1A, CDK13, DNM1L, RAC1, CACNA1A, PCBP2, MN1, EEF1A2, AHDC1, STAG2, BCL11B, POGZ, HNRNPK, LZTR1, COG4, USP7, RERE, PCDH19, TCF20, PPP3CA, SKI, PBX1, SMARCA4, ATP6V0A1, ARID2, ZMIZ1, TRPM3, SLC39A8, GNB1, SNAP25, SATB1, PPP2CA, EHMT1, SYT1, CHD8, TLK2, SMAD4, SETD5, CTBP1, CTNNB1, CHD4, DPF2, RAB14, KIF1A, QRICH1, TAF1, CHD2, PIK3R2, PPP2R5D, SET, CERT1, PURA, GABRA1, HUWE1

Column: 41467_2021_23453_MOESM8_ESM.xlsx-Supplementary_Data_5-Unnamed_3
Caption: Supplementary Data 5
Genes (28): POU3F2, MRPS33, SCN2A, THSD7A, NCAN, ANK3, PLEKHO1, PC, STK4, PACS1, TRANK1, HDAC5, ADCY2, SHANK2, FADS2, CACNA1C, SRPK2, GRIN2A, ZNF592, RIMS1, FSTL5, STARD9, ZCCHC2, RPS6KA2, ADD3, LMAN2L, SSBP2, CD47
